Paper: PMC10274772 (part 2 of 5)
Source: Rummagene, which extracts columns of genes from supplementary tables. Genes are given as human symbols even where the study used another organism, and not in the table's order.

Column: media-4.xlsx-cluster1_425genes-Ensembl_ID
Caption: analysis, and detected 435 genes that were differentially expressed between TCDD-treated siCtrl and siTFAP2A (**Supplementary Data 4**)
Genes (417): ABCB10 ABHD13 ACADM ACBD3 ADAM9 ADSS1 AGGF1 AGR2 AIMP1 AK2 ALDH2 ALDH3A2 ALG14 ALKBH8 ANKRD26 ANKRD49 AP1S2 AP3S1 AP5M1 APAF1 ARFIP1 ARIH2 ARL13B ARL14EP ARMC1 ARMCX2 ASB7 ASPH ATG3 ATG5 ATP5IF1 ATRAID BAG2 BBS2 BCAP29 BCAS2 BIRC2 BLVRA BMI1 BNIP3L BORCS7 BRWD1 BTBD1 BTG3 C11orf58 C1orf21 C21orf91 C2orf69 C5 C5orf15 C5orf24 CA11 CAMTA1 CASP8 CAV2 CCDC122 CCDC152 CCDC18 CCDC186 CCDC43 CCDC66 CD2AP CD46 CDC73 CDK5RAP3 CDR2 CEP290 CEP83 CFAP92 CFAP97 CFL2 CHD1 CHD6 CHIC1 CHMP2A CIAO2A CLCN3 CLEC2B CLPB CNST CPSF2 CREBL2 CROT CWC27 CYP4V2 CYRIB DAZAP1 DCPH1 DDRGK1 DDX50 DENR DEPDC7 DGUOK DHFR2 DIPK2A DLD DNAI3 DNAJC21 DNAL1 DPH3 DPM1 DSTN DTD2 DTWD2 DUSP11 DYNLT3 DYRK4 EAPP ECHDC3 EID1 EIF4H ELOVL5 ENDOD1 ENOPH1 ERLIN2 ERO1A ESF1 ETFA FAM204A FBXO22 FBXO30 FCF1 FERMT2 FGFR1OP2 FKBP7 FOXP2 GDAP1 GLIPR2 GLRX2 GLS2 GNG12 GNL3 GNPDA2 GOLGA4 GOLIM4 GOLM2 GOPC GORAB GPALPP1 GPR108 GPR180 GRSF1 GSR GTF2E2 GTF3A GTPBP10 GXYLT1 HACD3 HACD4 HARBI1 HDGFL3 HIBADH HMGN1 HOXA1 HOXC11 HSD17B4 HSPD1 IFT70A IFT74 IFT81 IGFBP7 IKBIP ISCA1 ISOC2 ISY1 KBTBD7 KIAA1143 KIF3A KIN KITLG KLHL3 KLHL42 KRAS LAMP1 LARP4 LIG4 LIN7C LNX2 LRRC40 LUC7L3 LY75 LYRM7 MACIR MAGOHB MAN1A1 MAP3K13 MARCHF7 MATCAP2 MATR3 MBOAT1 MED21 METTL2B METTL5 MOB1B MOCS2 MOSPD1 MRPL1 MRPL39 MRPS30 MRPS35 MSL2 MTCL1 MTNAP1 MTRES1 MXI1 MYC MYL12A MYL12B MYLIP MYNN NBN NCBP2 NDUFA5 NDUFB8 NDUFC2 NFYB NNT NPL NPRL2 NRP2 NUDT10 NUDT11 OGFRL1 ORMDL1 OSGIN2 OSTM1 OTUD6B PABPC1L PAK1 PAPOLG PCCB PCTP PDCD10 PGM2L1 PHF23 PIAS1 PIGM PIK3C2G PIK3R3 PITPNA PJVK PLAC8 PLIN2 PMS1 PMS2 POC1B POPDC3 PPIL4 PPM1D PPM1K PPP1R2 PRELID2 PRKAG2 PRKAR1A PRPS2 PRRG1 PRX PSD3 PSIP1 PSMB9 PSMD9 PSME1 PSMG1 PTBP3 PTEN PTGR2 PTPN6 PYGO1 RAB11FIP4 RAB18 RAB21 RAB23 RAB6B RAD51C RBBP9 RBM41 RBM6 RCBTB1 RCN2 RFK RGS16 RHOBTB3 RHOT1 RLIG1 RNF113A RNF34 RO60 RPL11 RPL30 RPL41 RPL7 RPL9 RPS27 RPS7 RWDD1 RXYLT1 SAMD12 SART3 SCAMP1 SDCCAG8 SDHAF3 SENP5 SGPP1 SIKE1 SINHCAF SIRT2 SLC25A24 SLC25A40 SLC25A46 SLC26A2 SLC39A8 SLC66A3 SLF2 SMC6 SMIM30 SMYD3 SNRNP48 SNRPC SNX6 SOCS4 SOCS6 SP4 SPAST SPATA18 SPRYD7 SS18 STAMBP STARD10 STK3 STRN3 STX18 STYX SUGCT SUMO1 SYT1 TARBP1 TARS2 TBCB TCEA3 THAP1 THAP2 THAP5 THAP6 TM6SF1 TMED5 TMEM123 TMEM14B TMEM165 TMEM237 TMEM33 TMEM42 TMEM65 TMX3 TOB2 TPM1 TPMT TRIM44 TRIM5 TRIM59 TRIM69 TRIML2 TRMT13 TRMT1L TSNAX TSPAN1 TSPAN13 TTC1 TTC33 TWSG1 UBA3 UBALD2 UBE2D1 UBE2E1 UBXN1 UPRT USP48 VEZF1 VEZT VHL YAE1 YY1 ZBED8L ZBTB11 ZBTB18 ZBTB24 ZBTB35 ZBTB6 ZC2HC1A ZFAND2B ZFYVE19 ZKSCAN8 ZMPSTE24 ZMYM1 ZNF148 ZNF225 ZNF254 ZNF268 ZNF273 ZNF32 ZNF320 ZNF420 ZNF425 ZNF485 ZNF506 ZNF510 ZNF563 ZNF569 ZNF587B ZNF623 ZNF675 ZNF681 ZNF737 ZNF768 ZNF786 ZNHIT6 ZRANB2 ZSWIM3

Column: media-4.xlsx-cluster1_425genes-Gene_name
Caption: analysis, and detected 435 genes that were differentially expressed between TCDD-treated siCtrl and siTFAP2A (**Supplementary Data 4**)
Genes (420): ABCB10 ABHD13 ACADM ACBD3 ADAM9 ADSS1 AGGF1 AGR2 AIMP1 AK2 ALDH2 ALDH3A2 ALG14 ALKBH8 ANKRD26 ANKRD49 AP1S2 AP3S1 AP5M1 APAF1 ARFIP1 ARIH2 ARL13B ARL14EP ARMC1 ARMCX2 ASB7 ASPH ATG3 ATG5 ATP5IF1 ATRAID BAG2 BBS2 BCAP29 BCAS2 BIRC2 BLVRA BMI1 BNIP3L BORCS7 BRWD1 BTBD1 BTG3 C11orf58 C1orf21 C21orf91 C2orf69 C5 C5orf15 C5orf24 CA11 CAMTA1 CASP8 CAV2 CCDC122 CCDC152 CCDC18 CCDC186 CCDC43 CCDC66 CD2AP CD46 CDC73 CDK5RAP3 CDR2 CEP290 CEP83 CFAP92 CFAP97 CFL2 CHD1 CHD6 CHIC1 CHMP2A CIAO2A CLCN3 CLEC2B CLPB CNST CPSF2 CREBL2 CROT CWC27 CYP4V2 CYRIB DAZAP1 DCPH1 DDRGK1 DDX50 DENR DEPDC7 DGUOK DHFR2 DIPK2A DLD DNAI3 DNAJC21 DNAL1 DPH3 DPM1 DSTN DTD2 DTWD2 DUSP11 DYNLT3 DYRK4 EAPP ECHDC3 EID1 EIF4H ELOVL5 ENDOD1 ENOPH1 ERLIN2 ERO1A ESF1 ETFA FAM204A FBXO22 FBXO30 FCF1 FERMT2 FGFR1OP2 FKBP7 FOXP2 GDAP1 GLIPR2 GLRX2 GLS2 GNG12 GNL3 GNPDA2 GOLGA4 GOLIM4 GOLM2 GOPC GORAB GPALPP1 GPR108 GPR180 GRSF1 GSR GTF2E2 GTF3A GTPBP10 GXYLT1 HACD3 HACD4 HARBI1 HDGFL3 HIBADH HMGN1 HOMEZ HOXA1 HOXC11 HSD17B4 HSPD1 IFT70A IFT74 IFT81 IGFBP7 IKBIP ISCA1 ISOC2 ISY1 KBTBD7 KIAA1143 KIF3A KIN KITLG KLHL3 KLHL42 KRAS LAMP1 LARP4 LIG4 LIN7C LIX1L LNX2 LRRC40 LUC7L3 LY75 LYRM7 MACIR MAGOHB MAN1A1 MAP3K13 MARCKS MATCAP2 MATR3 MBOAT1 MED21 METTL2B METTL5 MOB1B MOCS2 MOSPD1 MRPL1 MRPL39 MRPS30 MRPS35 MSL2 MTCL1 MTNAP1 MTRES1 MXI1 MYC MYL12A MYL12B MYLIP MYNN NBN NCBP2 NDUFA5 NDUFB8 NDUFC2 NFYB NNT NPL NPRL2 NRP2 NUDT10 NUDT11 OGFRL1 ORMDL1 OSGIN2 OSTM1 OTUD6B PABPC1L PAK1 PAPOLG PCCB PCTP PDCD10 PGM2L1 PHF23 PIAS1 PIGM PIK3C2G PIK3R3 PITPNA PJVK PLAC8 PLIN2 PMS1 PMS2 POC1B POPDC3 PPIL4 PPM1D PPM1K PPP1R2 PRELID2 PRKAG2 PRKAR1A PRPS2 PRRG1 PRX PSD3 PSIP1 PSMB9 PSMD9 PSME1 PSMG1 PTBP3 PTEN PTGR2 PTPN6 PYGO1 RAB11FIP4 RAB18 RAB21 RAB23 RAB6B RAD51C RBBP9 RBM41 RBM6 RCBTB1 RCN2 RFK RGS16 RHOBTB3 RHOT1 RLIG1 RNF113A RNF34 RO60 RPL11 RPL30 RPL41 RPL7 RPL9 RPS27 RPS7 RWDD1 RXYLT1 SAMD12 SART3 SCAMP1 SDCCAG8 SDHAF3 SENP5 SGPP1 SIKE1 SINHCAF SIRT2 SLC25A24 SLC25A40 SLC25A46 SLC26A2 SLC39A8 SLC66A3 SLF2 SMC6 SMIM30 SMYD3 SNRNP48 SNRPC SNX6 SOCS4 SOCS6 SOD2 SP4 SPAST SPATA18 SPRYD7 SS18 STAMBP STARD10 STK3 STRN3 STX18 STYX SUGCT SUMO1 SYT1 TARBP1 TARS2 TBCB TCEA3 THAP1 THAP2 THAP5 THAP6 TM6SF1 TMED5 TMEM123 TMEM14B TMEM165 TMEM237 TMEM33 TMEM42 TMEM65 TMX3 TOB2 TPM1 TPMT TRIM44 TRIM5 TRIM59 TRIM69 TRIML2 TRMT13 TRMT1L TSNAX TSPAN1 TSPAN13 TTC1 TTC33 TWSG1 UBA3 UBALD2 UBE2D1 UBE2E1 UBXN1 UPRT USP48 VEZF1 VEZT VHL YAE1 YY1 ZBED8L ZBTB11 ZBTB18 ZBTB24 ZBTB35 ZBTB6 ZC2HC1A ZFAND2B ZFYVE19 ZKSCAN8 ZMPSTE24 ZMYM1 ZNF148 ZNF225 ZNF254 ZNF268 ZNF273 ZNF32 ZNF320 ZNF420 ZNF425 ZNF485 ZNF506 ZNF510 ZNF563 ZNF569 ZNF587B ZNF623 ZNF675 ZNF681 ZNF737 ZNF768 ZNF786 ZNHIT6 ZRANB2 ZSWIM3

Column: media-4.xlsx-cluster2_355genes-Ensembl_ID
Caption: analysis, and detected 435 genes that were differentially expressed between TCDD-treated siCtrl and siTFAP2A (**Supplementary Data 4**)
Genes (354): ABCD3 ACTR2 ADGRL2 ADPGK AGPS ALG6 ANAPC13 ANAPC4 ANAPC5 ANKRD13C ANO10 ANP32E AP3B1 ARHGAP18 ARL6 ARPC3 ARSJ ATG16L1 ATG4C ATP5PB ATP6V1C1 ATP6V1D ATR B3GLCT B3GNT2 BDKRB2 BMP2K BOLA3 BRWD3 BTF3 BTRC BUB1B C1QBP CAB39L CALM2 CARNMT1 CCDC77 CCL28 CCNA2 CCNT1 CCT3 CCT4 CCT5 CCT6A CCT7 CDC123 CDC26 CDC50A CDC7 CDK1 CDS2 CEBPZ CENPC CENPH CENPP CENPQ CEP135 CEP15 CEP41 CEP57L1 CEP76 CEP97 CETN2 CFAP44 CHAC2 CHCHD3 CHEK2 CHUK CINP CKAP5 CKS1B CLASP2 CLK3 CMAS CMSS1 COIL CXCL3 DAAM1 DCTN6 DDX55 DDX59 DKK1 DLAT DNA2 DNM1L DPY30 DUSP6 EIF4E ELP1 EPCAM ERGIC2 ERRFI1 ETV1 EXOC8 FAM13A FAM162A FANCM FASTKD1 FASTKD2 FCHO2 FDFT1 FEZ1 FKBP4 FLG2 FNBP1 FRG1 FYTTD1 G0S2 GALNT12 GCA GGCT GGH GLO1 GNPNAT1 GPATCH11 GRAMD1C GREM1 HAUS3 HBEGF HECTD1 HIGD1A HIPK3 HLTF HMGCS1 HMGN3 HNRNPA2B1 HPF1 HSPE1 IDI1 IFTAP ILF2 INPP4B INPP5F INSIG1 INTS8 ITGA6 ITGB3BP ITPR2 ITPRID2 JAG1 KCTD3 KIAA0586 KIAA1586 KIF18A KIF20B KNSTRN KNTC1 KRABD1 KRT5 LAMTOR5 LARP7 LEO1 LGALSL LGMN LGR4 LIN9 LPGAT1 LRPPRC LRRC37B LRRC58 LSM3 LTN1 LYPLA1 MALL MAP2K4 MAP3K7 MAP9 MBTPS2 MED23 MEMO1 METTL14 METTL3 MFSD1 MICOS10 MIS18BP1 MMUT MND1 MOB4 MORN2 MPHOSPH6 MRPL3 MRPL35 MRPS15 MRPS27 MRPS28 MTBP MTERF3 MTREX MYCBP MYO18A NAAA NAPG NAV3 NDEL1 NDUFS5 NEDD1 NEIL3 NHLRC2 NT5DC1 NUDCD1 NUDT21 NUDT5 NUDT9 NUP107 NUP133 NUP37 NUP43 NUP58 OBI1 ODF2L ORC2 ORC3 OSGEPL1 PAK1IP1 PAPOLA PAQR3 PARK7 PARPBP PHACTR2 PHB1 PHF6 PHIP PIGX PLEK2 PM20D2 POLR2B POLR3F PPID PPIG PPIL1 PPP1CC PPP6R3 PRDM10 PRDM15 PRKCI PRPF38B PRTFDC1 PSMA3 PSMA4 PSMB1 PSMD14 PSMD6 PTMA PTPRE PTPRZ1 PTTG1 RACGAP1 RAD1 RAD21 RADX RALB RAMAC RARRES1 RBIS RBM26 RFX3 RHOA RINT1 RIOK1 RNGTT RPAP3 RPF2 RPGRIP1L RPS6KC1 RSBN1 RSRC2 RWDD4 S100A13 SAR1B SBNO1 SCAI SCLT1 SCRN1 SENP2 SENP3 SEPTIN7 SKA2 SLC16A9 SLC35G1 SLC46A3 SLC9A6 SLF1 SLK SMC3 SMN1 SMU1 SNRPB2 SNU13 SPINK7 SPRR3 SPRR4 SPTLC2 SQLE SREK1IP1 SRPK1 SSB SSBP1 ST13 ST3GAL6 STAMBPL1 STEAP1 STK17A STMP1 STRN SUDS3 SUMF1 SYAP1 SYTL2 TAF11 TAF5 TASOR TCP1 TCTN1 TDP2 TEX10 TEX9 TFPI2 THADA THOC3 TMEM14A TMEM154 TMEM9B TOP2A TTI2 TUBD1 TXNL4A UACA UBA2 UBE2V2 UHMK1 UROD USP16 USP24 USP37 VDAC1 VDAC3 VEGFC VMA21 VPS35 VPS54 XPO1 XRCC4 XRN2 YAF2 YTHDC2 ZC3H11A ZDHHC13 ZNF215 ZNF451 ZNF486 ZNF678 ZNF684 ZNF714 ZNF90

Column: media-4.xlsx-cluster2_355genes-Gene_name
Caption: analysis, and detected 435 genes that were differentially expressed between TCDD-treated siCtrl and siTFAP2A (**Supplementary Data 4**)
Genes (354): ABCD3 ACTR2 ADGRL2 ADPGK AGPS ALG6 ANAPC13 ANAPC4 ANAPC5 ANKRD13C ANO10 ANP32E AP3B1 ARHGAP18 ARL6 ARPC3 ARSJ ATG16L1 ATG4C ATP5PB ATP6V1C1 ATP6V1D ATR B3GLCT B3GNT2 BDKRB2 BMP2K BOLA3 BRWD3 BTF3 BTRC BUB1B C1QBP CAB39L CALM2 CARNMT1 CCDC77 CCL28 CCNA2 CCNT1 CCT3 CCT4 CCT5 CCT6A CCT7 CDC123 CDC26 CDC50A CDC7 CDK1 CDS2 CEBPZ CENPC CENPH CENPP CENPQ CEP135 CEP15 CEP41 CEP57L1 CEP76 CEP97 CETN2 CFAP44 CHAC2 CHCHD3 CHEK2 CHUK CINP CKAP5 CKS1B CLASP2 CLK3 CMAS CMSS1 COIL CXCL3 DAAM1 DCTN6 DDX55 DDX59 DKK1 DLAT DNA2 DNM1L DPY30 DUSP6 EIF4E ELP1 EPCAM ERGIC2 ERRFI1 ETV1 EXOC8 FAM13A FAM162A FANCM FASTKD1 FASTKD2 FCHO2 FDFT1 FEZ1 FKBP4 FLG2 FNBP1 FRG1 FYTTD1 G0S2 GALNT12 GCA GGCT GGH GLO1 GNPNAT1 GPATCH11 GRAMD1C GREM1 H4C6 HAUS3 HBEGF HECTD1 HIGD1A HIPK3 HLTF HMGCS1 HMGN3 HNRNPA2B1 HPF1 HSPE1 IDI1 IFTAP ILF2 INPP4B INPP5F INSIG1 INTS8 ITGA6 ITGB3BP ITPR2 ITPRID2 JAG1 KCTD3 KIAA0586 KIAA1586 KIF18A KIF20B KNSTRN KNTC1 KRABD1 KRT5 LAMTOR5 LARP7 LEO1 LGALSL LGMN LGR4 LIN9 LPGAT1 LRPPRC LRRC37B LRRC58 LSM3 LTN1 LYPLA1 MALL MAP2K4 MAP3K7 MAP9 MBTPS2 MED23 MEMO1 METTL14 METTL3 MFSD1 MICOS10 MIS18BP1 MMUT MND1 MOB4 MORN2 MPHOSPH6 MRPL3 MRPL35 MRPS15 MRPS27 MRPS28 MTBP MTERF3 MTREX MYCBP MYO18A NAAA NAPG NAV3 NDEL1 NDUFS5 NEDD1 NEIL3 NHLRC2 NT5DC1 NUDCD1 NUDT21 NUDT5 NUDT9 NUP107 NUP133 NUP37 NUP43 NUP58 OBI1 ODF2L ORC2 ORC3 OSGEPL1 PAK1IP1 PAPOLA PAQR3 PARK7 PARPBP PHACTR2 PHB1 PHF6 PHIP PIGX PLEK2 PM20D2 POLR2B POLR3F PPID PPIG PPIL1 PPP1CC PPP6R3 PRDM10 PRDM15 PRKCI PRPF38B PRTFDC1 PSMA3 PSMA4 PSMB1 PSMD14 PSMD6 PTMA PTPRE PTPRZ1 PTTG1 RACGAP1 RAD1 RAD21 RADX RALB RAMAC RARRES1 RBIS RBM26 RFX3 RHOA RINT1 RIOK1 RNGTT RPAP3 RPF2 RPGRIP1L RPS6KC1 RSBN1 RSRC2 RWDD4 S100A13 SAR1B SBNO1 SCAI SCLT1 SCRN1 SENP2 SENP3 SKA2 SLC16A9 SLC35G1 SLC46A3 SLC9A6 SLF1 SLK SMC3 SMN1 SMU1 SNRPB2 SNU13 SPINK7 SPRR3 SPRR4 SPTLC2 SQLE SREK1IP1 SRPK1 SSB SSBP1 ST13 ST3GAL6 STAMBPL1 STEAP1 STK17A STMP1 STRN SUDS3 SUMF1 SYAP1 SYTL2 TAF11 TAF5 TASOR TCP1 TCTN1 TDP2 TEX10 TEX9 TFPI2 THADA THOC3 TMEM14A TMEM154 TMEM9B TOP2A TTI2 TUBD1 TXNL4A UACA UBA2 UBE2V2 UHMK1 UROD USP16 USP24 USP37 VDAC1 VDAC3 VEGFC VMA21 VPS35 VPS54 XPO1 XRCC4 XRN2 YAF2 YTHDC2 ZC3H11A ZDHHC13 ZNF215 ZNF451 ZNF486 ZNF678 ZNF684 ZNF714 ZNF90

Column: media-4.xlsx-cluster3_2207genes-Ensembl_ID
Caption: analysis, and detected 435 genes that were differentially expressed between TCDD-treated siCtrl and siTFAP2A (**Supplementary Data 4**)
Genes (2165): AADAT ABAT ABCA1 ABCC4 ABCE1 ABCF1 ABCF2 ABHD11 ABHD15 ABHD2 ABHD6 ABR ACADVL ACD ACER2 ACIN1 ACKR3 ACOT7 ACOT9 ACSL4 ACTB ACTG1 ACTN1 ACTN4 ADAM19 ADAMTS1 ADAMTS15 ADAR ADCY3 ADD1 ADGRA3 ADNP2 ADRB2 AEN AFAP1L2 AFF1 AFF4 AGFG1 AGK AGPAT5 AHCTF1 AIDA AIFM1 AJAP1 AK4 AKAP12 AKAP13 AKIRIN1 AKIRIN2 AKT1 ALAD ALDH18A1 ALDH1B1 ALDOA ALDOC ALG10 ALG13 ALMS1 ALYREF AMD1 AMER1 AMOT ANAPC1 ANGPTL4 ANKLE2 ANKRD11 ANKRD13A ANKRD17 ANKRD18A ANKRD36 ANKRD40 ANKRD52 ANLN ANO1 ANO4 ANO6 ANP32A ANTXR1 ANXA2 ANXA5 AP1B1 AP1G1 AP1M1 AP2B1 AP2M1 AP3M1 APBB1 APC APCDD1 APEX1 API5 APOL1 APOL2 AQR ARAF ARCN1 AREL1 ARHGAP1 ARHGAP11A ARHGAP25 ARHGAP28 ARHGAP29 ARHGDIA ARHGDIB ARHGEF3 ARK2N ARMC6 ARMC8 ARPC1B ARPC2 ARRDC4 ARSB ASCC2 ASCC3 ASF1B ASH1L ASH2L ASIC1 ASS1 ATAD2 ATAD5 ATIC ATL3 ATP1B1 ATP6V0A1 ATP6V0D1 ATP6V1E1 ATRIP ATXN1L AUNIP AURKB B3GNT5 B4GALT1 B4GALT5 BACE2 BAG3 BAG5 BAIAP2L1 BARD1 BAZ1A BAZ1B BBX BCAR1 BCCIP BCL10 BCL11B BCL9L BCLAF1 BCOR BDP1 BEND3 BHLHE40 BICC1 BLCAP BLM BLZF1 BMS1 BNIP3 BORA BPGM BPNT1 BPTF BRCA1 BRCA2 BRCC3 BRD2 BRD8 BRIP1 BRIX1 BRK1 BRPF1 BTBD3 BUB1 BUB3 BUD13 C12orf43 C18orf54 C19orf47 C19orf53 C1orf74 C21orf58 C2CD2 C4orf46 C5orf22 C6orf62 CA9 CAAP1 CABLES2 CACNA2D1 CACNB3 CACUL1 CALD1 CALHM5 CALM1 CALM3 CALML3 CAMK1D CAMK2N1 CAMK4 CAPN15 CAPN2 CAPRIN1 CAPZA1 CAPZB CARD10 CARHSP1 CASC3 CASP2 CASP7 CAST CAV1 CAVIN1 CAVIN2 CBFB CBL CBX1 CBX5 CC2D2A CCAR1 CCBE1 CCDC117 CCDC138 CCDC14 CCDC15 CCDC34 CCDC68 CCDC71 CCDC74A CCDC82 CCDC86 CCDC88A CCN1 CCN2 CCND1 CCND2 CCND3 CCNE2 CCNI CCNYL1 CCP110 CCT2 CD274 CD276 CD44 CD83 CDC20 CDC25A CDC37 CDC42 CDC42EP3 CDC5L CDC6 CDCA2 CDCA3 CDCA4 CDCA5 CDCA7 CDCA7L CDCA8 CDCP1 CDH11 CDH13 CDK11B CDK12 CDK16 CDK17 CDK18 CDK2 CDK2AP1 CDK5RAP2 CDK6 CDKAL1 CDKN2C CEACAM6 CELSR1 CENPE CENPK CENPL CENPM CENPN CENPO CENPT CENPU CEP112 CEP128 CEP152 CEP162 CEP164 CEP170 CEP295 CEP55 CEP78 CEP89 CERCAM CERK CERKL CERS5 CERS6 CFAP20 CFAP418 CGAS CHAF1A CHAF1B CHCHD10 CHD4 CHD7 CHD8 CHD9 CHEK1 CHERP CHLSN CHML CHMP3 CHMP4B CHMP6 CHORDC1 CHRAC1 CHST10 CHST11 CHST12 CHSY1 CIAPIN1 CIBAR1 CIP2A CIT CKAP2 CKAP2L CLASRP CLCA4 CLN6 CLOCK CLP1 CLPTM1 CLSPN CLSTN1 CLTA CLTB CMC2 CMPK2 CMTM3 CNKSR2 CNN2 CNN3 CNOT1 CNOT10 CNOT12 CNOT3 CNOT7 CNOT9 CNP CNTLN COA7 COBL COG7 COL12A1 COL27A1 COL4A1 COL5A1 COL7A1 COLGALT1 COPS3 COPS6 CORO1A CORO1C COTL1 COXFA4L2 CPA4 CPAP CPNE2 CPPED1 CPSF3 CPSF6 CPSF7 CPT2 CREB1 CREB5 CREBBP CSE1L CSNK1E CSNK1G2 CSNK2B CSRNP1 CSRP1 CSRP2 CSTF1 CSTF2 CSTF2T CSTF3 CTCF CTDP1 CTDSPL2 CTNNA1 CTNNB1 CTPS1 CTR9 CTSC CTSH CTSZ CTTNBP2NL CUEDC1 CUL1 CUL2 CUL3 CWC15 CXCL1 CXCL14 CXCL8 CXCR1 CYB5B CYP24A1 CYP27B1 CYP27C1 CYP2J2 DAB2 DAB2IP DAP DAPP1 DAXX DBF4 DBNL DBR1 DCAF1 DCAF4 DCAF6 DCBLD1 DCBLD2 DCLRE1B DCLRE1C DCPS DCTN1 DCTPP1 DDA1 DDAH1 DDIAS DDX1 DDX11 DDX18 DDX19A DDX20 DDX21 DDX23 DDX24 DDX27 DDX39B DDX42 DDX46 DDX5 DDX56 DDX6 DDX60 DDX60L DEK DENND2B DENND5A DENND6A DFFA DGCR8 DGKH DGKZ DHCR24 DHCR7 DHFR DHRS2 DHTKD1 DHX15 DHX29 DHX37 DHX38 DHX57 DHX9 DIAPH1 DIAPH2 DIAPH3 DICER1 DIDO1 DIS3 DIS3L2 DLG1 DMAC2 DMTF1 DNAJA1 DNAJB1 DNAJC11 DNAJC2 DNAJC7 DNAJC8 DNAJC9 DNM3 DNMT1 DNTTIP1 DNTTIP2 DOCK1 DOCK4 DOCK5 DOCK7 DOT1L DPP8 DPY19L1 DPYSL3 DRAM1 DRC11 DROSHA DSEL DTL DTX3L DUSP18 DUSP3 DYNC1H1 DYNC1I2 DYNC1LI1 DZIP1L E2F1 E2F3 E2F4 E2F8 EARS2 ECD ECE1 ECH1 ECT2 EDARADD EDNRA EDRF1 EED EEF2K EEFSEC EFHD2 EFL1 EFNB2 EGLN2 EGLN3 EHD1 EHD2 EHD4 EIF1AX EIF2AK2 EIF2AK4 EIF2B1 EIF2B5 EIF3A EIF3B EIF3C EIF4A3 EIF4E3 EIF4EBP2 EIF4G1 EIF4G2 EIF5A EIF5A2 EIF5B ELAC2 ELAVL1 ELAVL2 ELK3 ELL ELL2 ELOA ELOF1 ELOVL6 EMC8 EML5 EMP1 EMP2 EMP3 EMSY ENC1 ENOSF1 EOGT EP400 EPB41L2 EPB41L3 EPC1 EPG5 EPN3 EPS15L1 EPSTI1 ERCC6L ERCC6L2 ERF ERG28 ERI1 ERLIN1 ERVMER34-1 ESCO2 ESYT1 ETS1 ETV3 ETV6 EVA1A EVI5 EXO1 EXOC7 EXOG EXOSC10 EXOSC2 EXOSC3 EXOSC9 EXTL2 EXTL3 EYA3 EZH2 EZR FADS2 FAF2 FAM111A FAM111B FAM120B FAM133B FAM149A FAM161A FAM20C FAM217B FAM3C FAM91A1 FANCB FANCL FAR2 FARP1 FARSB FAS FASTKD5 FAT1 FAXC FAXDC2 FBLIM1 FBN1 FBXO28 FBXO5 FBXO9 FBXW2 FEM1C FEN1 FERRY3 FGD6 FGFR2 FHL2 FHOD3 FIGNL1 FIP1L1 FJX1 FKBP3 FLNA FLOT1 FLVCR1 FMN1 FMNL3 FN1 FN3KRP FNDC10 FOS FOXP1 FRAS1 FRK FRMD5 FST FSTL3 FTH1 FTSJ3 FUBP1 FUS FXN FZR1 G3BP2 GABPB1 GADD45GIP1 GALNT2 GAPDH GAR1 GART GASK1B GATAD2A GATAD2B GBE1 GBP1 GBP3 GCNT1 GCSAM GDF11 GDPD5 GEM GEMIN4 GEMIN5 GEN1 GFM1 GFOD1 GGA2 GHR GINS2 GINS3 GIPC1 GJB3 GJC1 GLCE GLIPR1 GLS GLYR1 GMEB1 GMNN GNA12 GNA13 GNAI2 GNAL GNAS GNB4 GNG5 GNL2 GNL3L GNPTAB GPAM GPATCH1 GPATCH4 GPC4 GPD2 GPI GPN1 GPR155 GPR19 GPRC5A GPS1 GPX4 GRAMD2B GREB1L GRWD1 GSK3B GSPT1 GSTCD GTF2E1 GTF2F1 GTF3C2 GTF3C5 GTF3C6 GTPBP4 GTSE1 GUF1 GUSB GXYLT2 H1-1 H1-2 H1-4 H1-5 H2AC13 H2AC20 H2AC6 H2AX H2BC11 H2BC12 H2BC15 H2BC18 H2BC21 H2BC4 H2BC5 H3C12 H3C4 H4C11 H4C8 HAS2 HAS3 HASPIN HAUS2 HAUS8 HBS1L HCCS HCFC1 HCFC1R1 HDAC2 HDAC4 HDGFL2 HDX HECTD2 HEG1 HELLS HELZ2 HERC2 HERC5 HERC6 HGS HIF1A HIF1AN HIP1 HJURP HMGA1 HMGA2 HMGB3 HMGXB4 HMOX2 HNRNPAB HNRNPD HNRNPH1 HNRNPM HNRNPR HNRNPU HNRNPUL1 HOMER2 HOOK3 HOXA5 HP1BP3 HPRT1 HROB HS3ST2 HS6ST1 HSH2D HSP90AA1 HSPA12A HSPA14 HSPA1A HSPA1B HSPA2 HSPA4 HSPA8 HSPB1 HSPG2 HSPH1 HYCC1 HYKK ICA1L IDS IFFO2 IFI16 IFI35 IFI44 IFI44L IFIH1 IFIT1 IFIT2 IFIT3 IFIT5 IFITM1 IFITM3 IFNAR1 IFNAR2 IFNK IFT25 IFT56 IGF1R IK IKZF2 IL12RB2 IL17RA IL1R1 IL1RAP IL24 IL27RA IL33R IL4R IL6ST ILF3 IMMT IMPA1 IMPDH1 INCENP ING1 ING2 INIP INO80D INTS12 INTS9 IPO11 IPO5 IPO8 IPO9 IQCE IQCK IQGAP1 IRF2 IRF7 IRGQ IRS1 IRX2 ISG15 ISG20 ISG20L2 ISM1 ITGA2 ITGA3 ITGA4 ITGAV ITGB1 ITGB6 ITGB8 IVNS1ABP IWS1 JAZF1 JMJD6 JPT1 JPT2 KANK1 KANK2 KANK4 KATNAL1 KBTBD8 KCND3 KCNJ15 KCNS3 KCTD10 KCTD12 KCTD7 KDELR2 KDM1B KDM6A KIAA0040 KIAA0930 KIF11 KIF15 KIF23 KIF24 KIF2C KIF4A KIFBP KIFC1 KLF10 KLF12 KLF6 KLHL13 KLK6 KMT2A KNL1 KPNA2 KPNA3 KPNA4 KREMEN1 KRR1 KRT13 KRT34 KRT7 KRT8 KTI12 L1CAM L1TD1 L3MBTL2 LAMA3 LAMB4 LAMC1 LAMC2 LAP3 LARGE2 LARP4B LARS2 LASP1 LATS2 LAYN LCMT2 LCN2 LCP1 LDHA LETM1 LGALS7 LGI2 LIG1 LIMA1 LIMCH1 LIN52 LMF2 LMNA LMNB1 LMNB2 LNPEP LOXL2 LPAR1 LPCAT1 LPCAT3 LPIN3 LPP LPXN LRCH1 LRP3 LRRC3 LRRC45 LRRC47 LRRC49 LRRC59 LRRC8C LRRCC1 LRRFIP1 LSG1 LTBP1 LTBP2 LTV1 LUC7L LUZP1 LXN LY6E LYAR LYLDT1 LYN LYPD6 LZTS1 MAD1L1 MAEA MAGEE1 MAK16 MAMDC2 MAML1 MAML2 MANEA MAP4 MAP4K4 MAP7 MAP7D2 MAP7D3 MAPK9 MAPKAP1 MAPKAPK2 MAPRE1 MARCKSL1 MARK2 MARS2 MARVELD1 MAST2 MASTL MAT2A MATN2 MB21D2 MBD4 MBOAT7 MCAM MCM10 MCM2 MCM3 MCM3AP MCM4 MCM5 MCM6 MCM7 MCM9 MCMBP MCPH1 MCUB MDC1 MDN1 MECP2 MED12 MED14 MED22 MED24 MED26 MED6 MEGF9 MEIS2 MELTF METTL1 METTL13 METTL21A MEX3D MFAP1 MFAP2 MFSD12 MFSD2A MGAT5 MGLL MICAL3 MIMS1 MIMS2 MITF MIX23 MKI67 MLLT1 MMD MMGT1 MMP7 MMP9 MMS22L MNS1 MOB3A MOB3B MOCS1 MOXD1 MPDZ MPHOSPH10 MPHOSPH8 MPP1 MPZL1 MRM2 MRPL15 MRPL18 MRPL19 MRPL37 MRPL4 MRPS31 MRTFA MSANTD2 MSANTD3 MSH2 MSH6 MSN MSRA MSTO1 MT2A MTAP MTCL2 MTERF1 MTF2 MTMR1 MTMR2 MTOR MTR MUCL1 MUL1 MVP MX1 MX2 MXRA5 MYBL1 MYBL2 MYCBPAP MYD88 MYH10 MYH9 MYLK MYO10 MYO1C MYO1D MYO9B MYORG N4BP1 NAA15 NAA25 NAA40 NAA50 NACC1 NAGA NAP1L4 NAPA NAPEPLD NASP NAT1 NAT10 NCAPD3 NCAPG NCAPH NCBP1 NCEH1 NCKIPSD NCLN NCOA5 NCOR2 NCS1 NDN NDRG3 NDUFA6 NDUFA9 NECTIN3 NEK4 NEK6 NELFA NET1 NETO2 NEXN NF1 NF2 NFATC2IP NFATC3 NFE2L3 NFIX NFYA NHS NIFK NIN NINJ1 NIP7 NIPA2 NKIRAS1 NKRF NKX3-1 NLN NMI NMNAT2 NOCT NOL10 NOL11 NOL6 NOL9 NOLC1 NOM1 NOMO1 NONO NOP14 NOP16 NOP2 NOP56 NOP58 NPAT NPLOC4 NRBP2 NRCAM NRG1 NSD1 NSD2 NSFL1C NSL1 NSRP1 NSUN2 NT5DC2 NT5DC3 NT5E NTAN1 NUAK1 NUCLEOLIN NUDC NUFIP1 NUFIP2 NUMB NUP153 NUP160 NUP214 NUP50 NUP62 NUP98 NUSAP1 NUTF2 NXF1 NXPE3 OAS1 OAS2 OAS3 OASL OGFR OLFM1 OPN3 ORC1 ORMDL2 OSBPL3 OTUB1 OTULINL OXCT1 P4HA1 PA2G4 PACS1 PACS2 PACSIN2 PAICS PAK2 PALLD PANX1 PAQR8 PARN PARP1 PARP10 PARP12 PARP14 PARP2 PARP4 PARP9 PATL1 PAXIP1 PBLD PBRM1 PBX3 PCBP2 PCDH7 PCMT1 PCNA PCSK5 PCYOX1 PDCD11 PDCD1LG2 PDCD6IP PDE12 PDE4D PDK1 PDK3 PDLIM1 PDLIM5 PDLIM7 PDPN PDS5B PDSS1 PDZD11 PDZD8 PEA15 PEAK1 PEDS1 PEG10 PFDN1 PFKFB4 PFKP PGAM1 PGAP6 PGBD1 PHAF1 PHAX PHC2 PHF11 PHLDA2 PHLPP1 PHLPP2 PHRF1 PHYH PI4K2B PIAS2 PICALM PIERCE1 PIEZO1 PIK3CD PIK3R1 PINX1 PIP4K2A PIP5K1C PITPNB PITRM1 PKIA PKIG PKMYT1 PKN2 PKP2 PLBD2 PLCD3 PLCD4 PLD5 PLEKHA4 PLEKHG3 PLEKHO1 PLK1 PLK2 PLK4 PLOD2 PLOD3 PLP2 PLPBP PLPPR5 PLSCR1 PLXNA2 PMEPA1 PMM2 PMP22 PMPCA PNN PNO1 PNPT1 PNRC2 POFUT4 POLA1 POLA2 POLD1 POLD3 POLE2 POLE3 POLH POLR1D POLR1E POLR1F POLR1G POLR2D POLR2K POLR3G POP1 POP4 POP7 POU2F1 PPARD PPARGC1B PPAT PPFIBP1 PPHLN1 PPIF PPIL2 PPM1G PPME1 PPP1R10 PPP1R12A PPP1R18 PPP2R1B PPP2R2B PPP2R2D PPP2R3A PPP2R5D PPP4R3A PPP5C PPP6C PPRC1 PPT1 PRADC1 PRC1 PREP PRICKLE1 PRIM1 PRIM2 PRKACB PRKAR1B PRKAR2A PRKCA PRKCD PRKCH PRKCQ PRKDC PRMT2IP PRMT7 PRP4K PRPF19 PRPF3 PRPF31 PRPF4 PRPF40A PRPF6 PRPS1 PRR14L PRR4 PRRC2C PRRX1 PRSS23 PSMB2 PSMB8 PSMC2 PSMC3IP PSMC4 PSMC5 PSMD11 PSMD12 PSME3 PSME4 PSMF1 PTAFR PTBP1 PTDSS1 PTGER4 PTGES3 PTGFRN PTHLH PTPDC1 PTPN1 PTPN11 PTPRA PTPRG PTPRK PTPRM PTPRS PTRH2 PUDP PUM3 PUS7 PWP1 PWWP3A PXDN PXN QSER1 RAB14 RAB15 RAB22A RAB27A RAB30 RAB31 RAB3B RAB7A RAB8A RABGEF1 RABIF RABL3 RABL6 RAC1 RAD18 RAD23A RAD51 RAI14 RALY RAN RANBP2 RANBP3 RANBP6 RANGAP1 RAP1A RAP1GAP2 RAP2B RAPGEF2 RAPH1 RARA RARS1 RASA2 RASAL2 RASSF3 RASSF8 RAVER1 RB1 RBBP4 RBBP7 RBL1 RBM12 RBM12B RBM15 RBM17 RBM19 RBM22 RBM23 RBM25 RBM28 RBM43 RBM4B RBMS1 RBMS2 RBMX RBMXL1 RBP1 RBPMS RC3H2 RCL1 RDH10 RDX RECQL RECQL4 RELL1 RELT RETREG1 REXO1 RFC1 RFC2 RFC4 RFC5 RFLNB RFTN1 RFWD3 RGMB RHOB RHOBTB2 RHOC RIBC2 RIC8A RIC8B RIF1 RIGI RIMS2 RIPK1 RIPK2 RLF RMDN2 RMI1 RNASE7 RNASEL RNF126 RNF138 RNF144A RNF152 RNF2 RNF213 RNF217 RNF25 RNF31 RNF4 RNF43 RNPS1 ROBO1 ROCK2 ROR1 RPA1 RPA2 RPF1 RPL28 RPL6 RPP30 RPRD1B RPRD2 RPS6KA3 RPUSD1 RRBP1 RRM2 RRP15 RRP1B RRP36 RRS1 RSRC1 RSU1 RTF1 RTKN RTKN2 RTN4 RUNX1 RUSC1 S100A10 S100A11 S100A7 S1PR1 S1PR3 SAA1 SACK1A SACK1B SACK1D SACS SAE1 SAFB SAFB2 SAMD4A SAMD5 SAMD9 SAMD9L SAMHD1 SANBR SAP30 SAP30BP SAR1A SART1 SASS6 SBDS SCAF8 SCARA3 SCARB1 SCD SCD5 SCFD2 SCG5 SCN4B SDC2 SDC3 SEC14L1 SEC23IP SEC24B SELENON SEMA3C SEMA3D SEMA4B SEMA5A SEMA7A SENP1 SEPHS1 SEPTIN11 SEPTIN2 SEPTIN6 SEPTIN9 SERBP1 SERINC2 SERPINE1 SERTAD4 SESTD1 SETMAR SF1 SF3A1 SF3A2 SF3A3 SF3B2 SF3B4 SFN SFPQ SFR1 SFRP1 SFXN1 SGCB SGK1 SGMS2 SGO1 SGO2 SGTA SH2B3 SH3BGRL3 SH3BP4 SH3GL1 SH3KBP1 SH3PXD2A SH3PXD2B SH3RF1 SH3RF2 SH3TC2 SHC1 SHCBP1 SHFL SHISA5 SHLD2 SHQ1 SHTN1 SIAH2 SIK2 SIN3A SIRPA SIRPB2 SKA1 SKA3 SKP2 SLAIN2 SLAMF7 SLBP SLC12A2 SLC16A2 SLC16A7 SLC19A1 SLC1A1 SLC1A3 SLC1A6 SLC25A22 SLC25A32 SLC25A39 SLC25A43 SLC27A3 SLC27A6 SLC29A1 SLC30A7 SLC35A4 SLC35B4 SLC35F3 SLC36A1 SLC36A4 SLC39A10 SLC43A3 SLC44A1 SLC4A1AP SLC4A2 SLC71A2 SLC8A1 SLC9A1 SLC9A8 SLFN11 SLFN12 SLFN13 SLIT2 SMAD3 SMAD5 SMARCA5 SMARCC1 SMARCC2 SMARCD1 SMARCE1 SMC1A SMC2 SMC4 SMC5 SMCR8 SMG7 SMIM15 SMPD4 SMTN SMURF2 SNAP29 SNAPC4 SNCG SNN SNRNP200 SNRNP25 SNRNP40 SNRPD1 SNRPD3 SNTB2 SNW1 SNX1 SNX10 SNX12 SNX4 SNX7 SOAT1 SOCS5 SON SOWAHC SOX6 SOX9 SP100 SP110 SPAG1 SPAG5 SPARC SPATA13 SPATA33 SPATS2L SPDL1 SPECC1 SPEN SPHK1 SPOCD1 SPRTN SPRY4 SPTAN1 SPTY2D1 SRF SRFBP1 SRM SRP14 SRRD SRRT SRSF1 SRSF10 SRSF11 SRSF2 SRSF5 SRSF6 SRSF7 SS18L2 SSH2 SSRP1 SSU72 SSX2IP ST3GAL5 STAC STAM2 STARD13 STARD3NL STARD5 STAT1 STAT4 STAU1 STEAP2 STEAP3 STIP1 STK10 STK17B STK38 STMN1 STOM STOX2 STS STX2 STXBP4 STXBP6 SUGP1 SUGT1 SULF2 SUMO3 SUPT16H SURF6 SUV39H1 SUV39H2 SYCP2 SYDE1 SYMPK SYNCRIP SYNJ2BP SYNPO SZRD1 TACC1 TACC3 TAF2 TAF3 TAF4B TAF5L TAF9B TAGLN3 TANC2 TANGO6 TAOK2 TARDBP TARS3 TASOR2 TBC1D1 TBC1D9B TCAF1 TCERG1 TCF19 TCF20 TCF3 TCN1 TCOF1 TDRD7 TEAD1 TEAD2 TECPR2 TECR TENT5A TERF1 TEX2 TFAM TFAP2C TFCP2 TFCP2L1 TFDP1 TFRC TGFBI TGFBR2 TGS1 THBS1 THBS2 THOC1 THOC5 THOC7 THRAP3 THSD4 TICAM1 TICRR TIMM21 TIMP1 TIMP3 TINAGL1 TIPIN TJP1 TJP2 TK1 TLE3 TLE4 TLL1 TLN2 TLNRD1 TLR3 TM2D2 TM4SF1 TMCC1 TMCC3 TMEM11 TMEM131L TMEM184B TMEM185B TMEM200A TMEM201 TMEM214 TMEM245 TMEM248 TMEM40 TMEM51 TMEM63B TMEM64 TMEM69 TMEM97 TMOD2 TMPO TMPPE TNFAIP1 TNFRSF10A TNFSF10 TNIK TNIP1 TNNI2 TNRC6A TNS1 TNS3 TOB1 TOE1 TOM1L2 TOMM34 TOMM40 TONSL TOPORS TOR1AIP1 TOR1AIP2 TP53BP1 TP53BP2 TPD52 TPGS2 TPM2 TPM3 TPM4 TPR TPX2 TRA2A TRA2B TRAF3IP3 TRAF4 TRAF6 TRAIP TRAK2 TRAM2 TRANK1 TRAPPC12 TRDMT1 TRIB1 TRIM14 TRIM21 TRIM22 TRIM25 TRIM26 TRIM28 TRIM32 TRIM38 TRIM56 TRIO TRIOBP TRIP12 TRIR TRMT10C TRMT6 TRPV3 TRRAP TSC22D2 TSHZ3 TSLIG3A TSPAN5 TTC8 TTF1 TTI1 TTL TTLL12 TTLL5 TTLL7 TTPAL TUB TUBA1A TUBA1C TUBA4A TUBB TUBB6 TUBG1 TUBGCP3 TUBGCP4 TUFT1 TULP3 TXLNG TXNDC9 TYRP1 U2AF1 U2AF2 U2SURP UBA6 UBAP2L UBASH3B UBE2A UBE2C UBE2G2 UBE2I UBE2K UBE2L3 UBE2L6 UBE3C UBE4A UBE4B UBR7 UBXN2A UCHL1 UCHL5 UCN2 UFD1 UMPS UNC93B1 UNG UPF2 URB2 UROS USP1 USP10 USP18 USP22 USP39 USP42 USP43 USP7 UTP11 UTP14A UTP15 UTP20 UTP23 UTP25 UTP3 UTP4 UXS1 VAMP3 VANGL1 VAPB VAV2 VCL VDR VGLL3 VGLL4 VKORC1 VOPP1 VPS25 VPS26C VPS33A VPS37B VPS53 VRK1 VTA1 WASF2 WASHC5 WBP11 WBP4 WDCP WDR1 WDR37 WDR4 WDR43 WDR44 WDR46 WDR5 WDR76 WDR77 WDR90 WIPF1 WNT5A WNT5B WNT7A WRAP53 WTAP WWC3 WWP2 WWTR1 XAF1 XG XPO4 XPO5 XPO6 XRCC2 XRCC5 XXYLT1 XYLT1 YBX1 YIPF3 YJU2 YKT6 YTHDF2 YTHDF3 YWHAE YWHAG YWHAH ZBTB1 ZBTB4 ZBTB9 ZC3H12C ZC3H13 ZC3H14 ZC3H18 ZC3H4 ZC3H7A ZC3HAV1 ZC3HAV1L ZC4H2 ZCCHC2 ZDHHC14 ZDHHC16 ZDHHC2 ZDHHC3 ZDHHC5 ZDHHC6 ZDHHC7 ZDHHC9 ZFC3H1 ZFP1 ZFP57 ZFR ZHX1 ZKSCAN2 ZNF100 ZNF106 ZNF107 ZNF136 ZNF142 ZNF180 ZNF200 ZNF207 ZNF257 ZNF267 ZNF28 ZNF281 ZNF318 ZNF347 ZNF35 ZNF365 ZNF367 ZNF43 ZNF445 ZNF473 ZNF480 ZNF483 ZNF492 ZNF507 ZNF511 ZNF530 ZNF532 ZNF551 ZNF559 ZNF562 ZNF574 ZNF586 ZNF589 ZNF649 ZNF66 ZNF695 ZNF708 ZNF724 ZNF732 ZNF765 ZNF776 ZNF782 ZNF793 ZNF800 ZNF808 ZNF813 ZNF845 ZNF860 ZNF92 ZNF93 ZNFX1 ZNG1A ZSWIM6 ZSWIM8 ZW10 ZWILCH ZWINT ZYX
